Paper: PMC11256664
Source: Rummagene, which extracts columns of genes from supplementary tables. Genes are given as human symbols even where the study used another organism, and not in the table's order.

Column: 12964_2024_1737_MOESM1_ESM.docx-3-SYMBOL
Genes (62): MTMR9, RFX7, GOLGA7, FBRS, SESN1, SLC25A44, SHPRH, YY1, STAG2, POLR1D, KLHDC3, DIABLO, BACE1, HMGCR, TRAK2, MAZ, OSBP, FRAT2, SLK, KCNJ6, ELF2, BLMH, PIK3R1, FBXO28, CNOT8, USP42, TUBD1, CCDC117, ARK2C, SPNS1, STRN, DCUN1D4, BSND, GAS7, SH3RF3, PTPRK, FOXN2, EMP1, JARID2, HMGCS1, NID1, C1QTNF6, USP34, FBXW7, MAP4K4, NPAS3, PPP1R3D, BTG2, SLC2A3, PTEN, TPK1, PLAG1, TRIB2, PPM1D, CDKL2, HYCC2, IL1RAP, ATXN1, GNA13, RYBP, CDK6, TP53INP1
